Paper: PMC8931326
Gene lists read by software from the paper's tables and supplementary files (Rummagene). Names were converted to human gene symbols, whatever the organism studied; row order is not kept.

Column: Table_1.xlsx-Supplementary_table_1-Unnamed_2
Caption: regions or partial exons with mutations frequently detected (hot exons) of 1,021 genes ( **Supplementary Table 1**)  Click here for additional data file
Genes (1112): CHFR SPSB4 OR2T4 TBX22 PARP1 PASK ATR SERPINB5 EPHB1 TBX15 APEX1 IL1RAPL1 PLAG1 H2AC17 CACNA1D TAF1 ERG RBM10 FANCL PTGS2 MST1R PDGFRB BRSK1 ZFP36L1 PRKDC PHF6 GNG2 MTRR SDHAF2 NOTCH3 SUZ12 RPGR FRG1 BCL11B MLH3 CSF1R CCT5 STAT3 MLLT3 CDA BBC3 DUSP22 IGSF10 SUFU SF3A3 PAX7 ID3 VDAC2 PIK3CB CHD1L TRIO BCL3 NR2F2 NKX3-1 KDM2B GATA1 CDK4 EPHB2 LZTS1 HDAC1 XRCC3 MN1 GLI2 CLDN18 ABCB1 GLI1 PRKAR1A PIK3R1 TENM3 FOXO1 DNMT3A LRP4 NPM1 JARID2 ERCC5 TEC RIT1 FAT1 SOX9 MLH1 BRD3 CSNK2A1 ROBO3 SERP2 CHD9 MYO3A IGF1R PBRM1 PPARG NSD2 L3MBTL1 EME2 NBPF1 HSD3B2 FASLG APC CRYBG3 THBS1 IL7R RPS6KB1 ZMAT3 PTPN11 CHD3 IKBKE MAGI2 U2AF1 BCL2A1 ANGPT1 SDHA CAPN7 TCL1A PIK3CG ACTB HOXC13 FAS FAT3 LRTM3 SDC4 PCSK6 NFATC4 RFC1 TMEM127 FLI1 PDGFRA AFF2 H2AC11 PLCB1 IFNG ACVR1B SLC22A16 STAT1 BRIP1 HGF GSK3B TYMS NUTM1 SNTG1 TNPO1 SLC34A2 FANCG DOCK7 PGR IKZF3 TAF1L BAP1 AHNAK ITK ARID5B SF3B1 CUX1 MAP2K4 CNOT4 TNFAIP3 AURKA OGDH TXNIP USP8 CYP1B1 SMAD4 LAMA2 SH2D1A PPP6C ITSN1 RNF10 ESR1 INPPL1 NCOR1 FOXP1 WWP1 RNF43 JAK1 RELN MYCN ICOS TBX3 GNA12 RICTOR PTEN SF3A1 KALRN MEN1 RPS6KB2 COPS2 RINT1 AKT1 TRRAP BLM SGK1 ZNF638 FOXQ1 TYRP1 FLT4 FH IRS2 NAV3 FOXA1 ZNF217 RAD51C PDE4DIP FGF14 H3C4 WSCD1 DHX35 MDM2 WRN TSHZ2 H1-3 RASA1 SBDS DNMT3B PBX1 SLC1A2 PKD1L1 FLCN PPP2R1A AKAP9 SPRR3 ASXL1 ARID4B AMER1 RAD51 MSH2 ARFGEF2 MITF COL5A2 PRKN MGA DHX9 SMARCE1 CTNND1 ERCC4 LRP6 RGS3 NTHL1 CHEK2 ARID2 FGF19 BMPR1A RB1 FOXA2 UMPS LSMEM1 ABCC1 HLF AXIN2 KEL HSD3B1 PTPRT DAXX PRRX1 RAD51B H2BC17 ADGRL2 POLD1 CAMTA1 DOT1L MYB NRP2 EXT1 H3-3A HOXD13 GRM3 EPHA2 ARID1A RAC1 BMPR2 FOXO3 ELF1 SMARCB1 MAP2K1 POM121L12 ELF4 EPC1 KRTAP5-5 NDRG1 RAC2 SF1 MCC CASP8 FAT4 RPTOR SLIT1 SEMA3A ANKRD30A TSHZ3 MUC5B EED SH3PXD2A TAL1 GPX1 FANCE HNF1B H2BC11 ELAC2 HCLS1 MRE11 ERCC2 FLG RAF1 TGM2 PTPRS MSN BCL2L11 HERC2 PIK3C2G LRP5 TP53BP1 SMAD2 ERBB3 KMT2A AURKB PC CDKN2C SNX29 SMARCD1 SSX1 PTGS1 ANKRD36B SDHC SPOP PIK3C3 BRWD1 SERPINB4 XBP1 GATA3 ABRAXAS1 BRCA1 INSR HNF1A SOX2 CEBPA ALK RXRA CDKN2A MUTYH DEK PHF1 ATP12A MTHFR GLI3 CSNK1G3 VTCN1 FAM131B P2RY8 PIK3R3 SI CSF3R AR LPP EXT2 AKT2 FCRL4 GRIN2A IFITM3 CASQ2 TET1 EZH2 SYNCRIP TCF12 TNFSF11 PER1 TUBB3 CNTN1 CHN1 POTEG TSPAN3 MECOM ERBB2 CDH1 ALB TGFBR3 RUNX2 IGF2R TFDP2 GAB2 FANCD2 C8orf34 IFITM1 IL21R POLR2B CIITA SUCLG1 ARHGAP26 CHEK1 HDAC4 HSPA8 MKI67 BTK NSD1 XIAP NCF4 CALR NEB PLK1 TSHR NRG1 MAML3 VEZF1 AXIN1 ETV1 EBF1 CCNE1 POLQ LATS1 LGALS8 NTM USH2A CYP2D6 AKT3 ADAMTS5 MYC TBL1XR1 CSF1 BNC2 CILK1 TCF4 NSD3 FRMPD4 BIRC3 G3BP1 ACVR2A B2M FOXL2 PTPN2 NF1 CD33 CBR1 NKX2-1 PSG2 THRAP3 F8 FMN2 ABCA13 HLA-C PMS1 CYBA OR6F1 ARFGEF1 IGLL5 SMAD3 RASGRP1 CDC73 CSMD1 EMSY PAK3 MNDA NCAM2 SYNE1 NFE2L3 H1-2 ELMO1 EPAS1 C1S ARHGAP35 KNSTRN MYBL2 CCT6B ASXL2 SOCS1 ZNF804B CD74 BCL11A CRLF2 PCLO BCAS1 CSMD3 CHD4 SLIT2 PCSK7 CARD11 CREB3L1 LEF1 MMP2 CYP3A5 CYP2C8 ASCL4 DCC TYR FGF3 LRP2 TCERG1 SULT1A1 CPS1 KIF5B PKD1L2 TSC1 CLTC HOXA11 ELOC FCGR3A CLCC1 MDH2 SMO MYH9 MET CDH11 KDM5C EPOR ACIN1 FLNC RYR1 XRCC1 NLRC3 TENT5C FLT1 SOD2 CRTC1 CBFB FUS GNAS MAP2K2 TGFBR2 IL10 KDR NOD1 ERCC3 SYK IL6ST MNX1 XPO1 SDHB RAB35 ESR2 ANKRD27 SLX4 OR1L1 SOX10 H3C11 BCR LYN STAG1 PALB2 H3C7 COL26A1 SCUBE2 CCND1 MAP3K1 DIAPH1 ADGRA2 CDKN1A STAT5A PIK3CA PRAM1 MAF PRF1 KRAS ROS1 ATM PREX2 ANKRD11 ETS1 SFXN4 RUNX1 OR11G2 PRDM1 CCND3 PTCH1 NTRK1 FAM135B CUL3 PDCD11 BCL10 ERCC1 ARNT KDM5A CRNKL1 BRAF TCP11 NCOA4 IRS1 CHD8 EZR PIK3C2A DNAJB1 HSPH1 ERBB4 PTPRB NCOA3 FCGR2A PDCD1 ZIC3 PAK5 CDKN1B CACNA1E FGF12 ELF3 PDK1 MYH10 DOCK2 ZNF814 NF2 SMURF2 CCND2 SHH STAG2 DPYD EIF1AX PSMB5 ABCC11 OR4C6 BCL6 SETDB1 GNAQ ACTG2 IDH2 CNTNAP5 EML4 RNF213 FAT2 CHI3L1 CTNNB1 GATA2 FXR1 MS4A1 RYR2 ZNF384 WDR90 GABRA6 FCGR1A HOXA3 TOP2B PABPC3 ABL1 CBL EGFL7 ARID1B CADM2 PIP5K1A ASMTL SUCLG2 VIM MDC1 RECQL4 MEF2B KCNQ2 CHD1 SOS1 MRTFA DNAH6 PIK3R2 ARAF MIOS FGFR4 BIRC2 GALNT12 SLCO1B3 DDX5 AFF3 FAP ROCK1 MSH3 P4HB KCNJ5 ATP1A1 BRD4 CLP1 ZNF521 SNCAIP BRCA2 CTNNA2 KLK1 HDAC9 ANKRD30B BUB1 JAK2 FGFR2 PTPRU POT1 YAP1 PAG1 PDILT EPHA3 RAD54L PTPRK HSPD1 CYP4A11 H2AC6 IGF1 TERT HMCN1 CD274 PSMB1 MAGOH IDH1 NUTM2A PDGFB OMD CTCF NUP107 ZC3H11A BCOR MAML2 HSP90AB1 YY1AP1 NCK1 BBS9 MSH4 MLLT6 SEC31A ROBO1 IMPG1 EPHB4 TRAF2 TFDP1 PLCG2 HIP1 FYN FCGR2B BTLA MAD1L1 LATS2 TOP1 WIPF1 CHD6 KLF4 WDTC1 TRPC5 DNAH3 RAD21 RUNX1T1 GPC3 NUP210 GLB1L3 UBR5 CYP3A4 E2F3 CREBBP MTOR H2BC12 MEF2C CXCR4 CCNB3 KLB ASTN1 RAD52 TLX3 ROBO2 RET H3-3B FGF23 RHOA FBXW7 MCL1 NUP98 EIF3A PTPRD CASP1 WASF3 ELL EPHA7 SDHD DRGX SRGAP3 MPO CDK13 WSCD2 ICOSLG GNA11 PNRC1 FGF10 ASH1L FN1 ZFPM2 HOXD11 PRDM16 IGF2 WWOX TGFBR1 ING1 TTL NAP1L1 LRP1B PIM1 USP6 SMARCA4 BCL2L1 SETD2 DNM2 PIK3C2B ABCG2 RPL22 NFE2L2 NUMA1 C3orf70 TSC2 SLC22A3 BARD1 INPP4A ERBIN COL5A3 TMPRSS2 NCF2 SRGAP1 PEX11A ECT2L TRAF7 TRIM58 POU2AF1 EPCAM NR4A2 GRB7 LRRC7 STK11 RARA DDR1 TCF3 OR4A15 SMC1B TTF1 SLC16A1 SRD5A2 NFKBIA GFRAL ETV5 HSP90AA1 DDX3X EPS15 GNA13 FANCF MAP3K13 KEAP1 DNMT1 GKN2 GMPS PTCH2 PSIP1 HLA-B EPHB6 HCN1 CYP1A1 ACVRL1 IKZF1 APOBEC3B JUN CYP24A1 CDKN2B USPL1 ATP2B3 NDUFA13 VHL TJP1 ETV6 HECW1 IRF4 ATP11B EEF1A1 PCDH18 CNTNAP1 TUSC3 TNFRSF14 HNRNPDL BCL9 PMS2 PLXNB2 MDM4 PPM1D SERPINA7 DIS3L2 FKBP5 EGFR PPP1R17 FUBP1 SPEN TRIM24 PTPRO LCP1 RECQL INPP4B BCL2 PTPRJ H3C10 CCT3 FGFR3 RANBP2 FANCC TP63 COL2A1 LRRK2 CIC AFF1 KIT POM121 EPHA5 VEGFA GPS2 SH2B3 TET2 WT1 EP300 ATIC UBE2D2 PABPC1 TRERF1 FMR1 FANCA FGF4 TP73 EPHA4 ZBTB16 CTLA4 AXL KDM6A TRAF5 EIF2AK3 FANCM BAZ2B RSPO2 EWSR1 SEMA3E RHOH DMD NCOA2 ITGB3 JAK3 MSH6 RAD50 NRXN1 NCOR2 MED12 CKS1B ZFP36L2 H3-5 CBR3 DICER1 MAPK1 MCM3 PAK1 KNG1 EIF4A2 SIN3A SOX17 BCORL1 RSPO3 H3C3 SRC TLE1 INPP5D IL6 FLT3 DNAJC11 OPCML ZNF750 HOXB13 MSR1 MACF1 NTRK2 SFPQ NCSTN FNDC4 MMP11 BRD2 TSNARE1 KAT6B NQO1 EPHA1 PRKAA1 UGT1A1 CD5L RAD51D NTRK3 IRF2 MPL SVEP1 G3BP2 C1QA H3C2 ANK3 CBLB GIGYF1 GSTM5 MYH11 KMT2C AFF4 SRSF2 ACTG1 CDK12 LIPT1 PLCG1 CRKL ADAM29 CNOT3 PCK1 THBS2 CSNK1A1 PTPRF PRKCB XPC TPM3 DTX1 WNK1 PAX5 MYH14 HOXA9 TNN RHEB BRINP3 NOTCH2 TUBA3C IRF6 EIF4G3 RBL1 FGFR1 ATRX DLC1 H3C8 NRAS NBN WWP2 OR5L2 CDK8 HEY1 CYP2A13 CDH18 CCNA1 H2AC16 H2BC5 RNASEL SLC67A1 SPTA1 CEP55 PTPN13 MAPK3 GSTP1 IFNGR1 NUP93 OBSCN HOXA13 XRCC2 RHOT1 UPF3B PAX3 PRX ZFHX3 AGO3 ACACA CDK6 MYD88 HLA-A BPTF SLC22A2 SRSF7 H4C9 CLSPN AMOT EPPK1 TMEM132D CYP19A1 MYOD1 KAT6A INHBA BCLAF1 MYCL SGCZ CYLD SEMA6A LIFR CD22 TOP2A PLXNA1 ARHGAP29 CTNNA1 REL NOTCH4 DYSF PRKCI SETBP1 COL1A1 FZD1 ELN KDM3B NIN NOTCH1 TLR4 ASPM ERRFI1 CNTN5 H3-4 DDR2 KLHL6 CDH23 MIB1 RAD54B TLL2 TFE3 IKZF2 PKHD1 PLAC8 CYP2C19 SERPINB3 POLE HRAS SMC1A ABL2 PTK2 TPR FGF6 ARAP3 TAF15 EGR3 WNT5A NOS3 NR1I2 ABCC2 PDCD1LG2 TCF7L2 H1-4 GUSB ADCY1 COL5A1 TP53 YBX1 MAX

Column: Table_1.xlsx-Supplementary_table_3-Unnamed_2
Caption: regions or partial exons with mutations frequently detected (hot exons) of 1,021 genes ( **Supplementary Table 1**)  Click here for additional data file
Genes (368): IGLL5 BRIP1 IGF1R PHF6 ARID1B EIF1AX CREBBP BCL2L1 STAG2 BRD4 ETV1 SLIT2 AKT2 TERT KRAS H4C9 ZNF638 TRIM58 RHEB TSHR ZNF384 MITF EPHA5 NOTCH1 RB1 KIT CDKN2B ERBB3 CYP2C8 ARID1A CHD9 SERPINB3 GATA3 ACVR1B RECQL4 WT1 SOX9 MED12 B2M FGFR3 ABCC11 PTPN11 DNMT3A FCRL4 GABRA6 AMER1 XPO1 CBFB CDK12 FANCC CTCF MTOR KMT2A PTPRD MSH3 MDM2 CDH18 MAGI2 SMO SLX4 PIK3CA MAF FGFR2 LRP1B IFNG PREX2 PBRM1 POLE FH PALB2 FAT2 XRCC1 CASP8 FANCD2 CHI3L1 RICTOR APC IFNGR1 PIK3C3 MAPK1 CDKN2A RAD50 SRC FLT3 CRKL DICER1 ROS1 INPP4B MYD88 FOXP1 HDAC4 ERBB2 ESR1 FOXO3 IKZF1 BAP1 CUL3 TOP2A PTEN CDKN1A DOT1L ACIN1 FBXW7 SDHAF2 CDKN1B XRCC2 FGF4 ATR TBX3 ATRX SMAD2 ALB PTPRB PLXNB2 PAX5 PTGS2 PRDM1 PRKN IRF2 TP73 FLG PTCH2 MAP2K4 EPHA4 FOXA1 FLT4 GRIN2A WDTC1 ERBB4 EP300 TCF4 TMPRSS2 PARP1 STAT3 C1S STK11 CCNE1 HDAC1 PIK3CG DIAPH1 EMSY SYK CAMTA1 TSC1 CIC OPCML NF1 FGF6 SMARCA4 CTNNA1 CBL NOTCH3 CCND2 TP53 GALNT12 ABCB1 ARID2 FCGR3A AURKB GAB2 KDR FAT1 PTPRT FLNC HOXD11 CDH1 DDR1 ERCC3 SDHA CHEK2 RAD51D RINT1 ELAC2 TYMS NF2 HGF EZR SETDB1 H2BC11 AXIN2 SETD2 MYCN MAP2K2 NR2F2 ZNF217 OR5L2 CTNNA2 BLM ERG MYCL PTCH1 ROCK1 TMEM127 ANK3 GLI2 NBN KDM5A BRCA2 POM121L12 MNDA GNG2 FUBP1 CD274 ERRFI1 SOX2 CCND3 NCOR1 FLT1 ATP1A1 SRD5A2 BTK CHD4 BARD1 ITK JAK3 FUS CTLA4 ALK PABPC1 BRD3 SMAD4 AKT3 PRKCB CEBPA IL7R GNAQ EPAS1 PSG2 MET RAD51B NFE2L2 HDAC9 TNFAIP3 BCOR MSH2 MYH10 EXT2 CHEK1 RNASEL VEGFA CNTN1 FAS RET MEF2B KCNQ2 BRAF POT1 PSMB5 RAD51C KMT2C MDM4 TCF12 ZFP36L1 FGFR4 JAK2 CYLD GNA11 FOXL2 NOTCH2 IKBKE AXL PPP2R1A FGF3 ERCC2 CNTN5 ATM PRKAR1A PPM1D EGFR PIK3R2 NTRK1 LCP1 MRE11 AXIN1 HOXB13 TGFBR2 NTRK2 BMPR1A HCLS1 EPHA2 SI TET2 MLH3 TBX15 PPP1R17 HSP90AA1 DAXX IRF4 RBM10 PIK3R1 ABRAXAS1 KDM6A ABL2 VIM EZH2 CNTNAP5 CDH23 MYC CCND1 ROBO3 FANCA CTNNB1 U2AF1 CDK4 BCL2A1 CDK6 WRN EXT1 OBSCN FANCG NDUFA13 MEN1 PMS1 BPTF IRS2 HNF1A FCGR2A ARAF FLCN EPHA3 TCF7L2 FANCM FGF19 MAP3K1 H2AC17 CARD11 SUFU FGFR1 CSMD1 BRCA1 H2BC5 PDCD1LG2 PMS2 NAV3 KEAP1 EPHB1 TSC2 MPL PDGFRA SDHC NRXN1 FOXO1 TP63 PDK1 GUSB NSD1 ZFHX3 ASXL1 NRAS MN1 SDHD KDM5C RNF43 STAT1 TGFBR1 MAX PLCB1 NOTCH4 EPHB6 PCK1 JAK1 MCL1 EPHA1 IDH1 IL6ST DDR2 TFE3 MSH6
